Paper: PMC11520839
Gene lists read by software from the paper's tables and supplementary files (Rummagene). Names were converted to human gene symbols, whatever the organism studied; row order is not kept.

Column: 12979_2024_480_MOESM1_ESM.docx-0-T_cell_panel
Genes (8): B3GAT1, CCR7, CD28, CD4, CD8A, IL7R, PECAM1, PTPRC
